Paper: PMC9053807
Source: Rummagene, which extracts columns of genes from supplementary tables. Genes are given as human symbols even where the study used another organism, and not in the table's order.

Column: pone.0267547.s003.xlsx-species_xplot_abun25-site
Caption: Data are available in the Supplementary Material: excel file: **AppendixS3_datasets_temp_competition_Donana.xlsx**  Datasets.(XLSX)  Click here for additional data file
Genes (5): SF1, PF4, PHF12, MRPL58, SRSF1
